Source: Rummagene, which extracts columns of genes from supplementary tables. Genes are given as human symbols even where the study used another organism, and not in the table's order.

Genes (12): ANPEP CD22 SDC1 FCGR1A CD4 TNFRSF8 FCER2 KIT CD34 CD8A MME CD33
Column: jcm-09-00283.nxml--3
Caption: dark with 20 μL of the appropriate antibody cocktail from the panels listed in **Table 1**  Four-color panels column 1: tubes containing the four monoclonal antibodies conjugated to the respective fluorescent dyes. Column 2, 3, 4, 5: represent the fluorescent dyesCD4CD23CD10CD22KappaCD34CD79aCD138cKappaCD1aCD30CD8cCD79aCD33CD13CD117CD64cIgMcCD22

Paper: PMC7019747
